Gene lists read by software from the paper's tables and supplementary files (Rummagene). Names were converted to human gene symbols, whatever the organism studied; row order is not kept.

Genes (7): ANPEP, CD19, CD33, CD34, CD38, MME, PTPRC
Column: BLOOD_BLD-2022-017249-mmc4.xlsx-Supplemental_Table_4-Unnamed_3
Caption: Supplemental Table 4

Genes (66): ANKRD26, ASXL2, ATM, ATRX, BCR, BLM, BRAF, BRCA1, BRCA2, CARD11, CBLB, CBLC, CDKN2A, CEBPA, CHEK2, CREBBP, CSF1R, CUX1, DNMT3A, EED, EGFR, EP300, ETV6, FAM47A, FLT3, GATA2, GNAS, HNRNPK, KCNK13, KDM6A, KMT2A, KMT2C, LIAT1, MPL, MSH6, MYD88, NF1, NOTCH1, NPAT, NRAS, NSD1, P2RY2, PDGFRA, PML, PMS2, PRAMEF2, PTPN11, RB1, RELN, RUNX1, SF3A1, SH2B3, SMARCB1, SMC1A, SMC3, STXBP2, SUZ12, TERT, TET2, TNFRSF13B, TP53, TPMT, TUBA3C, WAS, WRN, XPO1
Column: BLOOD_BLD-2022-017249-mmc7.xlsx-Supplemental_Table_6-Unnamed_5
Caption: Supplemental Table 6

Paper: PMC10651768
